Paper: PMC7415607
Gene lists read by software from the paper's tables and supplementary files (Rummagene). Names were converted to human gene symbols, whatever the organism studied; row order is not kept.

Column: v1.xml-Table_1-Off-Target_s
Genes (11): RET, SPR, PPT1, JAK2, SMO, KIT, EGFR, DDR2, FLT3, BAD, NPLOC4
